Gene lists read by software from the paper's tables and supplementary files (Rummagene). Names were converted to human gene symbols, whatever the organism studied; row order is not kept.

Genes (16): BAX, BIRC5, BRCA1, CCNB1, CDK1, CDK2, CDKN1A, EP300, MDM2, NUCLEOLIN, OGA, RB1, RUNX1, SFN, TOPBP1, TP53
Column: oncotarget-08-12820-s005.xlsx-N1xN2-GeneID
Caption: and 18.2% respectively of the total hubs in the N1xADE and N1xCRC networks, respectively (**Supplementary File 4**)

Genes (58): AXIN2, BAX, BIRC5, BRCA1, CASP3, CBX5, CCND1, CCND2, CD24, CD44, CDC25C, CDH1, CDK1, CDK2, CDKN1A, CDX2, CLDN1, CTNNB1, CXCL8, CYCS, DICER1, DNMT1, EP300, EPCAM, FN1, HIF1A, HIPK2, IL1B, IL6, ITGB1, KLF5, KRAS, KRT18, LASP1, LEF1, LONP1, MACROH2A1, MDM2, MYC, OGA, PTEN, RB1, RCHY1, RELA, S100A4, SFN, SMAD2, SRC, SUZ12, TERT, TGFB1, TNFSF10, TOPBP1, TP53, TP73, VIM, XIAP, XRCC6
Column: oncotarget-08-12820-s005.xlsx-N1xADE-GeneID
Caption: and 18.2% respectively of the total hubs in the N1xADE and N1xCRC networks, respectively (**Supplementary File 4**)

Genes (55): ATM, BAX, BCL2, CASP3, CAV1, CCL2, CCND1, CCND2, CDH1, CDK2, CDKN1A, CDX2, CTNNB1, CXCL8, EGFR, EP300, ETS1, FASN, FN1, GADD45A, GSK3B, HDAC1, HDAC2, HIF1A, ICAM1, IGF2, IGFBP3, IKBKB, IL1B, IL6, KRAS, MAP2K1, MAPK14, MDM2, MMP2, MMP9, MTOR, MYC, NFKB1, NFKBIA, NOTCH1, OGA, PLAU, PPARG, PRKCE, RELA, SERPINE1, SMAD7, SOD2, SOX2, SP1, SRC, TNF, TP53, TP73
Column: oncotarget-08-12820-s005.xlsx-N1xCRC-GeneID
Caption: and 18.2% respectively of the total hubs in the N1xADE and N1xCRC networks, respectively (**Supplementary File 4**)

Genes (1973): A4GALT, AARD, AARS2, ABCA3, ABCF1, ABHD15, ABR, ACAN, ACSF3, ACTA1, ACTL6B, ACTL9, ACTR3C, ACTRT2, ADAM33, ADAM8, ADAMTS10, ADAMTS13, ADAMTS16, ADAMTS17, ADAMTS2, ADAMTS20, ADAMTS5, ADAMTS7, ADAMTS8, ADAMTSL3, ADAMTSL4, ADAP1, ADARB2, ADCY1, ADCY8, ADCY9, ADCYAP1, ADCYAP1R1, ADD2, ADGRA1, ADGRA2, ADGRB1, ADGRD1, ADHFE1, ADORA2A, ADRA1A, ADRA2C, ADRB3, ADSS1, AFMID, AGBL4, AGFG1, AGRP, AGTR1, AHCYL1, AHRR, AIRE, AJAP1, AJM1, AK5, AKAP12, AKAP8L, AKR1B1, AKR7A3, ALDH1A3, ALDH3B2, ALDH7A1, ALK, ALOXE3, ALPI, ALPK3, ALPL, ALPP, ALX1, ALX4, AMER2, AMH, AMOTL1, AMPH, AMZ1, ANGEL2, ANGPT2, ANK1, ANKRD11, ANKRD18A, ANKRD24, ANKRD30BL, ANKRD33B, ANKRD34C, ANO7, ANP32B, ANXA3, ANXA4, AP3B2, AP3D1, APBA2, APBB1IP, APBB2, APC, APC2, APCDD1L, APLP1, APOA1, APOA4, APOA5, APRT, AQP10, AQP5, ARC, ARHGAP20, ARHGAP22, ARHGAP27, ARHGEF10, ARHGEF16, ARHGEF25, ARHGEF4, ARID3A, ARK2C, ARL10, ARL5C, ARL6IP5, ARNT, ARSG, ARSI, ART1, ASB4, ASCL1, ASCL4, ASIC2, ASIC4, ASPNAT, ASPSCR1, ASTN1, ATCAY, ATF6B, ATG16L1, ATG5, ATG9B, ATP10A, ATP1B1, ATP1B2, ATP4B, ATP6V0D1, ATP8A2, ATP8B2, ATRAID, AUTS2, AVP, AXDND1, AXIN2, B3GALT4, B3GAT1, B3GLCT, B4GALNT1, BAALC, BAHCC1, BAIAP2, BANP, BARHL1, BARHL2, BARX1, BAX, BBLN, BCAN, BCAR1, BCAT1, BCCIP, BCL11A, BCL3, BCL6, BCL7C, BDNF, BEND4, BEND5, BHLHE22, BHLHE23, BIRC7, BLCAP, BMAL1, BMF, BNC1, BNIP3, BOLL, BRD9, BRDT, BRINP2, BRSK1, BRSK2, BSCL2, BSX, BTBD17, BTBD2, BTG4, C10orf53, C10orf71, C11orf87, C12orf56, C12orf57, C14orf39, C18orf32, C1QC, C1QL1, C1QL2, C1QL3, C1QTNF1, C1QTNF4, C1QTNF5, C1QTNF9B, C1orf94, C2CD4A, C2orf81, C3, C6orf52, CA10, CA5A, CACNA1A, CACNA1E, CACNA1G, CACNA1H, CACNA2D3, CACNG3, CACNG7, CACNG8, CAD, CADM2, CADM3, CALCB, CALCR, CALHM1, CALML5, CALN1, CAMK2B, CAMTA1, CAND2, CANT1, CAPG, CARD14, CARNS1, CARTPT, CASR, CATSPERT, CBFA2T3, CBLN1, CBLN2, CBLN4, CBR4, CBS, CBY2, CBY3, CCDC13, CCDC154, CCDC169, CCDC181, CCDC28B, CCDC40, CCDC42, CCDC74A, CCDC81, CCDC88B, CCK, CCKBR, CCNA1, CCNI2, CCP110, CCT4, CD14, CD160, CD1D, CD34, CD4, CD40, CD46, CD7, CD81, CDCA3, CDCA5, CDH13, CDH15, CDH2, CDH24, CDH4, CDH8, CDK2AP2, CDK5R2, CDKN2C, CDO1, CELF1, CELF4, CELF6, CELSR3, CEND1, CEP20, CEP55, CERS4, CFAP100, CFAP43, CFAP46, CFAP61, CFAP74, CFAP90, CGB7, CHADL, CHAT, CHD5, CHGA, CHKB, CHL1, CHMP4C, CHODL, CHPF, CHRD, CHRM2, CHRM4, CHRNA4, CHST1, CHST10, CHST11, CHST12, CHST15, CHST2, CHST8, CIDEA, CILP2, CIMIP1, CKLF, CLDN10, CLDN5, CLDN7, CLEC11A, CLEC14A, CLEC4G, CLIC6, CLIP4, CLK1, CLP1, CLSTN2, CLVS2, CLXN, CNGA3, CNIH3, CNMD, CNNM1, CNP, CNPY1, CNRIP1, CNTN1, CNTN2, CNTN5, CNTNAP2, CNTNAP5, COASY, COL11A2, COL12A1, COL19A1, COL1A1, COL20A1, COL23A1, COL24A1, COL25A1, COL26A1, COL4A1, COL4A2, COL5A1, COL6A2, COL7A1, COL9A1, COL9A2, COMMD5, COPS9, COX6A2, COX8C, CPLX1, CPLX2, CPNE5, CPT1B, CPXM2, CPZ, CR1, CR1L, CREB5, CRELD1, CRH, CRHBP, CRHR1, CRHR2, CRIP2, CRIPTO, CRISPLD1, CRLF1, CRMP1, CRNKL1, CRTAC1, CRTC1, CRYAA, CRYGD, CRYGN, CSGALNACT1, CSMD1, CSMD3, CST6, CTF1, CTIF, CTNNBIP1, CTNND2, CUX2, CXCL2, CYB561, CYP11A1, CYP1B1, CYP26A1, CYP26C1, CYP2D6, CYP2E1, CYP7B1, CYP8B1, CYS1, DAB1, DAP3, DBX1, DBX2, DCC, DCTN2, DDAH2, DDI1, DDRGK1, DDX21, DDX25, DDX4, DEFB124, DENND1B, DENND2D, DERA, DERL1, DEXI, DGKA, DGKG, DGKI, DGKQ, DHCR24, DHH, DHX58, DIP2C, DIRAS3, DKK2, DLEU7, DLG4, DLGAP2, DLK1, DLX3, DLX5, DMRT1, DMRT3, DMRTA2, DMRTB1, DMRTC2, DNA2, DNAH17, DNAI1, DNAI4, DNAJB1, DNAJB2, DOCK1, DOCK2, DOHH, DOK3, DOK5, DOK6, DPP10, DPP6, DPPA5, DPY19L2, DPYS, DPYSL4, DPYSL5, DRAXIN, DRD1, DRD5, DTX1, DUSP14, DUSP26, DUSP5, DXO, DYDC1, DYDC2, DYNC1I1, DYNLRB1, DYSF, E2F6, EBF1, EBF2, EBF3, ECE2, ECRG4, EDNRA, EDNRB, EEF1A2, EFCAB10, EFEMP1, EFHD1, EFS, EGFL7, EGFLAM, EGR3, EHD3, EHMT2, EIF2AK4, EIF2B1, EIF3F, EIF3G, EIF4A1, EIF4E2, EIPR1, ELAVL4, ELK3, ELOA2, ELOVL2, ELOVL4, EMB, EMILIN3, EML2, EN1, EN2, ENPP7, EOMES, EP400, EPHA10, EPHA5, EPHA7, EPHA8, EPHB1, EPHB6, ERBB2, ERBB4, ERC2, ESPN, ESPNL, ESR1, ESRRA, ESRRB, ESRRG, ESS2, ETNK1, EVC, EVC2, EVI5L, EVL, EVX2, EXOC1, EYA4, F10, F7, FAAP20, FABP5, FADS2, FAM110A, FAM110B, FAM131B, FAM135B, FAM162B, FAM163A, FAM170B, FAM184B, FAM193B, FAM20B, FAM20C, FAM219A, FAM43A, FAM43B, FAM53A, FAM90A1, FASTKD4, FASTKD5, FAT4, FBLN2, FBN1, FBN2, FBRSL1, FBXL15, FBXL7, FBXO21, FBXO24, FBXO39, FCHO1, FCMR, FCRLB, FERD3L, FEZF2, FFAR1, FGF12, FGF14, FGF21, FGF3, FGF4, FGF5, FGF6, FGF8, FHIT, FIGLA, FIGN, FIMP1, FKBP2, FKBP7, FKBPL, FLI1, FLNC, FLRT2, FLT1, FLT3, FLT4, FMN2, FNDC1, FNDC11, FOXC2, FOXD3, FOXE1, FOXF1, FOXG1, FOXH1, FOXI1, FOXI2, FOXI3, FOXL1, FOXR1, FOXS1, FREM2, FREM3, FRMD4A, FSCN2, FSD1, FSTL4, FTL, FURIN, FUT1, FUT3, FXYD6, FZD10, FZD2, FZD8, G6PC3, GAA, GAB1, GAB4, GABBR1, GABBR2, GABRA5, GABRB3, GABRD, GABRG3, GAD2, GAK, GALE, GALNS, GALNT14, GALNT17, GALNT18, GALNT9, GALNTL6, GALR1, GALR2, GARIN5B, GAS7, GASK1A, GATA3, GATA4, GATA5, GCDH, GCM2, GCOM1, GCSH, GDE1, GDF1, GDF6, GDNF, GFAP, GFRA1, GFRA2, GFRA4, GGN, GGTLC1, GGTLC2, GHSR, GIPC2, GIPR, GJD2, GJD3, GLB1L3, GLI2, GLI3, GLIS2, GLRA1, GLRA3, GLRB, GMCL2, GML, GNA12, GNAL, GNAO1, GNAS, GNAZ, GNG13, GNG3, GOLGA8B, GON4L, GPATCH2L, GPC1, GPC6, GPM6A, GPR12, GPR149, GPR158, GPR162, GPR25, GPR26, GPR4, GPR45, GPR75, GPR83, GPR88, GPRC5B, GPSM3, GPT2, GPX7, GRAMD2B, GRAMD4, GREB1, GREB1L, GRHL3, GRIA2, GRIA4, GRID1, GRID2, GRID2IP, GRIK1, GRIK2, GRIK3, GRIK5, GRIN2A, GRIN2C, GRIN2D, GRIN3A, GRIN3B, GRK3, GRM1, GRM2, GRM4, GRM5, GRM6, GRM7, GRP, GRWD1, GSC2, GSE1, GSG1L, GSTM1, GSTM2, GSTM4, GSTO2, GSX1, GTF2H3, GUCY1A1, GUCY1B1, GUCY2D, GYPC, GZMM, H3-4, H3C6, HAND2, HAPLN3, HAPLN4, HAS1, HBM, HBZ, HCK, HCN1, HCN4, HCRT, HCRTR2, HDAC11, HDAC3, HDGFL3, HEBP1, HECW1, HELT, HEPACAM, HEPN1, HERC6, HEY2, HFE, HGFAC, HHIPL1, HIC1, HK3, HLA-A, HLA-B, HLA-C, HLA-DOA, HLA-DPB1, HLA-DQB1, HLA-DQB2, HLA-E, HLX, HMGCLL1, HMX2, HOMER1, HOXA2, HOXA7, HOXB6, HOXB7, HOXB8, HOXC10, HOXC11, HOXC12, HOXC13, HOXC4, HOXC5, HOXC9, HPCA, HPSE2, HRH2, HRH3, HS3ST2, HS3ST3A1, HS3ST4, HSBP1, HSD17B4, HSD17B8, HSPA12B, HSPA2, HTR1A, HTR1B, HTR1E, HTR5A, HTR7, HYDIN, IFNL3, IFT140, IFT52, IGF2, IGF2R, IGFBP1, IGFBP2, IGFBP3, IGFN1, IGLON5, IGSF9B, IHO1, IKZF1, IL12B, IMMT, INA, ING5, INS, INS-IGF2, INSC, INSL3, INSRR, INSYN2A, IPO7, IQCC, IQCE, IQSEC1, IQUB, IRAK3, IRF4, IRF5, IRGC, IRS2, IRX1, IRX2, IRX4, IRX5, IRX6, ISG20L2, ISLR2, ITGA2B, ITGA4, ITGA8, ITGBL1, JAKMIP3, JAM2, JAM3, JPH3, JSRP1, JTB, KATNAL2, KAZALD1, KCNA1, KCNA2, KCNA3, KCNA4, KCNA5, KCNA6, KCNAB1, KCNAB2, KCNB1, KCNB2, KCNC1, KCNC2, KCNF1, KCNG1, KCNH1, KCNH5, KCNIP1, KCNIP4, KCNK12, KCNK2, KCNK3, KCNK7, KCNK9, KCNN3, KCNQ2, KCNQ5, KCNS2, KCNT1, KCNT2, KCP, KCTD11, KCTD17, KCTD8, KDM2B, KDR, KHDC1, KIAA1217, KIAA1671, KIF16B, KIF1A, KIF3A, KIF5A, KIF7, KIRREL2, KIZ, KLHL1, KLHL30, KLHL36, KLK10, KNDC1, KPNA1, KPRP, KRABD5, KRT18, KRT27, KRT28, KRT7, L1TD1, L3MBTL1, LAMA1, LAMP5, LAMTOR5, LARP4, LAYN, LBX1, LCN10, LCN8, LDHA, LDLR, LDLRAD2, LFNG, LHX2, LHX3, LHX5, LHX8, LHX9, LIF, LIFR, LIMD2, LIME1, LIN28A, LMF1, LMO1, LMTK1, LMTK3, LMX1B, LOC728392, LONRF2, LRAT, LRBA, LRCH1, LRFN1, LRFN4, LRFN5, LRP5, LRR1, LRRC2, LRRC3B, LRRC4, LRRC61, LRRC7, LRRC71, LRRCC1, LRRN2, LSM12, LSP1, LTB, LTBP2, LTBP3, LTN1, LUC7L3, LUZP2, LVRN, LY6G5C, LY6G6C, LY6H, LYN, LYPD4, MAB21L2, MACROH2A1, MAD1L1, MAD2L2, MAEL, MAFB, MAG, MAGI2, MAL, MAMSTR, MAP1B, MAP9, MAPK15, MAPT, MARCHF4, MAST1, MCAM, MCC, MCEMP1, MCF2L, MCF2L2, MCHR2, MCPH1, MCRIP1, MDFI, MDGA2, MED9, MEFV, MEGF10, MEGF11, MEGF6, MEI1, MEIS2, MEIS3, MEN1, MEST, METTL25B, MFAP1, MFAP2, MFRP, MGARP, MGAT3, MGAT5B, MIA, MIB2, MICU3, MIER1, MINAR1, MINDY4, MIPEP, MKX, MLLT6, MLNR, MMD2, MMEL1, MMP16, MMP17, MMP21, MMP9, MORF4L1, MORN1, MOS, MOSPD3, MPPED1, MPPED2, MRC2, MRGPRG, MRPL4, MRPS30, MSANTD1, MSC, MST1R, MSX1, MTARC1, MTFMT, MTMR7, MTUS2, MUC6, MUCL3, MYBPC3, MYF6, MYH10, MYH7, MYL7, MYO19, MYO9A, MYOD1, MYOZ3, MYT1, MZF1, NACC1, NALCN, NALF1, NANOS2, NARF, NCAM1, NCAM2, NCAN, NCOR2, NDRG4, NDUFAF1, NECAB1, NECAP2, NEDD1, NEFH, NEFM, NEK2, NEK3, NEK7, NELL1, NELL2, NETO1, NEU4, NEUROD2, NEUROG3, NFATC1, NGB, NGF, NHLH1, NHLRC1, NHP2, NIBAN1, NIFK, NIPSNAP1, NKAIN4, NKAPL, NKX2-1, NKX2-2, NKX2-3, NKX2-4, NKX2-5, NKX2-6, NKX2-8, NKX3-2, NKX6-1, NLRC3, NLRP4, NMB, NMBR, NME1-NME2, NME2, NMNAT2, NMRK2, NNAT, NODAL, NOL4, NOS1, NOTCH4, NOX4, NOXO1, NPAS4, NPBWR1, NPR1, NPR3, NPTX1, NPY, NPY2R, NR1D1, NR2C2AP, NR2E1, NR2E3, NR3C1, NR5A2, NRBF2, NRG1, NRG2, NRG3, NRTN, NRXN1, NSFL1C, NSG1, NT5C1A, NTM, NTNG2, NTRK1, NTRK3, NUDT14, NUP58, NXN, NXNL1, NXPH1, NXPH2, NYAP2, OBSCN, OBSL1, OCA2, OCEL1, ODAD1, ODAD2, ODAD4, OLFM2, OLFML2B, OLIG1, OLIG2, OLIG3, ONECUT1, ONECUT2, ONECUT3, OPCML, OPLAH, OPRD1, OPRK1, OPRM1, OR2C3, OR4D1, OSMR, OSR2, OTOP2, OTP, OTX1, OTX2, P2RX5, P4HB, PABPC4, PABPN1L, PAFAH1B1, PAK1IP1, PALM, PAMR1, PAPOLB, PAQR8, PAQR9, PARD6B, PARD6G, PARP4, PAX1, PAX2, PAX3, PAX5, PAX6, PAX7, PAX9, PAXBP1, PC, PCDH10, PCDH17, PCDH7, PCDH8, PCDH9, PCDHA1, PCDHA10, PCDHA11, PCDHA12, PCDHA13, PCDHA2, PCDHA3, PCDHA4, PCDHA5, PCDHA6, PCDHA7, PCDHA8, PCDHA9, PCDHB15, PCDHB4, PCDHGA1, PCDHGA10, PCDHGA11, PCDHGA12, PCDHGA2, PCDHGA3, PCDHGA4, PCDHGA5, PCDHGA6, PCDHGA7, PCDHGA8, PCDHGA9, PCDHGB1, PCDHGB2, PCDHGB3, PCDHGB4, PCDHGB5, PCDHGB6, PCDHGB7, PCDHGC3, PCDHGC4, PCDHGC5, PCGF3, PCNX3, PCOLCE, PCSK2, PDCD1, PDE11A, PDE1C, PDE4A, PDE4D, PDE6B, PDE6G, PDE8B, PDGFD, PDGFRA, PDK1, PDK2, PDLIM2, PDLIM4, PDPN, PDRG1, PDX1, PDZRN4, PECR, PEG10, PEG3, PENK, PER2, PERM1, PEX5L, PFDN6, PFKFB2, PGAM2, PGAP3, PGAP6, PHACTR1, PHACTR3, PHAX, PHF14, PHF21B, PHLDB1, PHOX2A, PHOX2B, PHPT1, PICK1, PIEZO2, PIGW, PIK3CD, PIK3R5, PIP5K1A, PITPNM1, PITX1, PITX3, PIWIL3, PKP1, PKP3, PLAAT5, PLAC9, PLCB1, PLCH2, PLD5, PLEC, PLEKHA3, PLEKHA4, PLEKHG3, PLEKHG5, PLEKHH3, PLEKHN1, PLPP2, PLPP4, PLPPR3, PLPPR5, PLXNB2, PNKD, PNMA1, PNMA8A, PNMA8B, PNMT, PNPLA5, PODN, POLD3, POLR2L, POMC, POU3F1, POU3F2, POU3F3, POU4F2, POU4F3, PPFIA2, PPFIBP2, PPM1A, PPP1CC, PPP1R16B, PPP1R27, PPP2CB, PPP2R2B, PPP2R2C, PRDM12, PRDM13, PRDM14, PRDM16, PRDM8, PRELID3B, PREX2, PRF1, PRIMA1, PRKAR1B, PRKCA, PRKCB, PRKCZ, PRLHR, PRMT8, PROCA1, PROKR1, PROKR2, PRPF3, PRR16, PRR21, PRR35, PRRT1, PRSS27, PRSS50, PRTG, PRTN3, PSD, PSMB8, PTBP1, PTCHD3, PTF1A, PTGER3, PTGFR, PTGIS, PTGR3, PTH2R, PTK2B, PTK6, PTPN5, PTPN6, PTPRF, PTPRM, PTPRN, PTPRN2, PTPRS, PTPRT, PTX3, PTX4, PUS3, PXDN, PYCARD, PYDC1, PYGO1, PYM1, PYROXD1, QRFPR, QTGAL, RAB23, RAB34, RAB37, RAB40B, RAB40C, RAD18, RADIL, RAI1, RALYL, RAMP3, RASA3, RASAL1, RASGEF1A, RASGEF1C, RASGRF1, RASGRP2, RASL10A, RASSF2, RAX, RAX2, RB1, RBFOX1, RBFOX3, RBM17, RBM46, RBM5, RBP3, RBP7, RBPMS2, REC114, RECQL5, REEP6, RELA, RELL2, RERG, RESP18, RETN, RFC4, RFLNA, RFLNB, RFTN1, RFX4, RGL2, RGMA, RGS20, RGS7BP, RIMS2, RIMS3, RIMS4, RIPPLY2, RIPPLY3, RLF, RNF175, RNF220, RNF32, RNH1, ROBO1, RORA, RP1L1, RPAP1, RPH3AL, RPL17, RPL3, RPL39L, RPS15, RPS18, RPS2, RPS6KL1, RPTOR, RRP12, RSPH14, RSPO2, RSPO3, RSPO4, RTKN, RTP1, RTP2, RWDD2B, RXFP3, RXRB, RYR1, RYR2, RYR3, S1PR4, SACK1C, SACM1L, SALL1, SALL3, SAMD11, SATB2, SAXO2, SCAND3, SCARF2, SCN4A, SCRT2, SCTR, SCUBE3, SDC2, SDHAF4, SDK1, SEC13, SEC23B, SELENOV, SEMA5B, SEMA6B, SENP8, SEPTIN3, SEPTIN9, SERTAD4, SERTM1, SFMBT2, SFRP1, SFRP2, SGCE, SGCZ, SGPP2, SH2B2, SH3BP5, SHANK1, SHANK3, SHISA2, SHISA3, SHISAL2B, SIGIRR, SIM1, SIM2, SINHCAF, SIRAL2, SIRT6, SIX3, SIX6, SKOR1, SLC12A5, SLC12A7, SLC12A9, SLC13A3, SLC13A5, SLC16A6, SLC18A3, SLC1A7, SLC22A16, SLC22A17, SLC24A4, SLC25A20, SLC25A33, SLC27A6, SLC29A4, SLC2A5, SLC30A10, SLC32A1, SLC35D3, SLC35F1, SLC35F3, SLC37A4, SLC38A3, SLC41A3, SLC43A2, SLC45A1, SLC49A3, SLC5A7, SLC67A1, SLC68A1, SLC6A1, SLC6A11, SLC6A15, SLC6A17, SLC6A18, SLC6A19, SLC6A2, SLC6A3, SLC6A5, SLC7A14, SLC8A1, SLC8A3, SLC9A3, SLFN12L, SLFN13, SLIT1, SLIT2, SLIT3, SLITRK1, SLITRK5, SLURP1, SMAD2, SMIM11, SMIM43, SMPDL3A, SMYD3, SMYD5, SNAP25, SNAP91, SND1, SNRPC, SNTG1, SNTG2, SNX32, SOCS3, SORCS1, SORCS2, SORCS3, SORL1, SOST, SOX11, SOX14, SOX17, SOX18, SOX21, SOX5, SPAG6, SPART, SPATA13, SPATA21, SPEG, SPEM1, SPHK1, SPHKAP, SPI1, SPO11, SPOCK1, SPON2, SPSB4, SPTBN4, SRD5A2, SREBF1, SRPK2, SRRM4, SRRT, SSBP3, SST, SSTR2, SSTR4, ST6GALNAC5, ST8SIA3, ST8SIA4, ST8SIA5, STAC, STAC2, STAU2, STK24, STK32B, STK32C, STMN2, STOX2, SUSD5, SVEP1, SYCP2L, SYN3, SYNDIG1, SYNDIG1L, SYNE1, SYNGR1, SYT11, SYT15, SYT16, SYT2, SYT3, SYT6, SYT7, SYT9, TACR3, TAFA1, TAFA2, TAFA4, TAFA5, TAPBP, TARS3, TAS1R3, TASOR, TBC1D5, TBCA, TBL3, TBR1, TBX1, TBX15, TBX18, TBX20, TBX21, TBX5, TBXT, TCAP, TCEA2, TCERG1L, TCF15, TCF21, TCF7, TCP11, TEKT2, TEKTL1, TENM4, TENT4A, TEX264, TEX29, TF, TFAP2A, TFAP2B, TFAP2D, TFPI2, TH, THBD, THBS2, THBS4, THRA, THY1, TIGD1, TIMP2, TK1, TK2, TKTL2, TLL1, TLX1, TLX2, TM6SF1, TMBIM1, TMC6, TMC8, TMEFF2, TMEM108, TMEM121B, TMEM125, TMEM130, TMEM132D, TMEM132E, TMEM151B, TMEM169, TMEM175, TMEM179, TMEM196, TMEM204, TMEM215, TMEM216, TMEM233, TMEM240, TMEM242, TMEM63C, TMEM95, TMIGD2, TMOD3, TMTC1, TNFAIP8, TNFRSF18, TNFRSF19, TNFRSF25, TNFRSF4, TNFRSF8, TNFSF11, TNNT3, TNXB, TOR1AIP2, TOX2, TP53I13, TP73, TPCN2, TPM4, TPO, TPSD1, TPSG1, TRABD, TRAPPC12, TRAPPC5, TRH, TRHDE, TRIL, TRIM17, TRIM26, TRIM27, TRIM42, TRIM61, TRIM67, TRIM71, TRIM72, TRIM9, TRIP6, TRPA1, TRPC4, TRPC6, TRPM5, TRPM6, TRPV3, TSC2, TSHZ3, TSNARE1, TSPAN16, TSPAN4, TSPYL5, TSSC4, TSSK2, TSTD1, TTBK1, TTC9B, TTLL8, TTYH1, TTYH3, TUB, TUBA4A, TUBA4B, TUBGCP2, TUFT1, TUSC3, TVP23A, TVP23B, TWIST1, TWIST2, UBE2H, UBE2QL1, UBOX5, UCHL1, UFSP1, ULBP1, UNC13A, UNC5A, UNC5C, UNC5D, UNC79, UNC80, UNCX, UNK, UPF2, UQCC4, UROS, USF1, USH1G, USP42, USP44, USP5, VAMP1, VAPA, VAT1L, VAV3, VAX1, VAX2, VCAN, VEGFC, VEPH1, VGF, VHL, VIPR2, VSTM2A, VSTM2B, VSTM4, VSX1, VSX2, VWA5B2, VWC2, WARS2, WASF3, WBP2NL, WDR17, WDR46, WDR59, WDR73, WDR76, WDR86, WHR1, WHRN, WIF1, WNT2, WNT3, WNT3A, WNT7A, WRAP73, WSB1, WSCD2, WT1, WTIP, YOD1, YY1AP1, ZAP70, ZBTB11, ZBTB22, ZBTB32, ZBTB46, ZC3H14, ZC3H3, ZC3H4, ZCCHC14, ZDBF2, ZDHHC14, ZDHHC22, ZFAND2B, ZFHX4, ZFP41, ZFP64, ZFP82, ZFPL1, ZFR2, ZFYVE28, ZGPAT, ZIC1, ZIC4, ZIK1, ZIM2, ZKSCAN1, ZMAT4, ZNF132, ZNF134, ZNF135, ZNF177, ZNF229, ZNF256, ZNF300, ZNF304, ZNF331, ZNF365, ZNF385B, ZNF415, ZNF418, ZNF454, ZNF469, ZNF471, ZNF480, ZNF492, ZNF502, ZNF503, ZNF511, ZNF512B, ZNF521, ZNF530, ZNF536, ZNF549, ZNF560, ZNF568, ZNF574, ZNF599, ZNF600, ZNF641, ZNF648, ZNF667, ZNF671, ZNF677, ZNF710, ZNF75A, ZNF783, ZNF790, ZNF793, ZNF804A, ZNF805, ZNF813, ZNF829, ZNF880, ZSCAN1, ZSCAN18, ZSWIM2, ZYG11A
Column: oncotarget-08-12820-s002.xlsx-N1xADE-Gene
Caption: on 1902 genes largely overlapping with the previous findings by Naumov et al. (See **Supplementay File S1**)

Genes (1741): A1BG, ABCC9, ABR, ABTB1, ACADS, ACAN, ACOX3, ACSS3, ACTA1, ACTL6B, ACTN2, ACTR3C, ADAM33, ADAM8, ADAMTS1, ADAMTS10, ADAMTS16, ADAMTS18, ADAMTS2, ADAMTS5, ADAMTS8, ADAMTSL3, ADAR, ADARB2, ADCY1, ADCY2, ADCY4, ADCY6, ADCY8, ADCYAP1, ADCYAP1R1, ADD2, ADGRA1, ADGRA2, ADGRB1, ADHFE1, ADM5, ADRA1A, ADRA1B, ADRA2C, ADRB3, AGAP1, AGBL4, AGRN, AGTR1, AIFM3, AJAP1, AJM1, AJUBA, AKAP12, AKNA, AKR1B1, ALDH1A3, ALK, ALKAL1, ALPK3, ALPL, ALX3, ALX4, AMDHD2, AMER2, AMH, AMIGO3, AMOTL1, AMPH, ANGEL2, ANGPT2, ANK1, ANKRD13B, ANKRD18A, ANKRD30BL, ANKRD33B, ANKRD34B, ANKRD34C, ANKS1B, ANO5, ANO8, ANP32B, ANXA2, ANXA4, AP1G2, AP3B2, AP4M1, APC2, APCDD1L, APOBR, AQP10, AQP5, ARC, ARHGAP20, ARHGAP22, ARHGAP27, ARHGEF10, ARHGEF26, ARHGEF4, ARID3A, ARK2C, ARL5C, ARSG, ARSI, ASB18, ASCL1, ASCL4, ASIC2, ASIC4, ASPNAT, ASTN1, ASXL1, ATP10A, ATP11A, ATP1B1, ATP1B2, ATP6V0E2, ATP8A2, ATP8B2, AUTS2, AVP, AVPR1A, AXDND1, B3GAT1, B3GAT2, B3GNT7, B4GALNT1, BAALC, BABAM2, BAG6, BAHCC1, BANP, BARHL1, BARHL2, BARX1, BASP1, BCAT1, BCKDK, BCL7C, BDNF, BEND4, BEND5, BHLHE22, BHLHE23, BHMT2, BLOC1S2, BMAL1, BMP4, BMP7, BNC1, BNIP3, BOLL, BRD2, BRINP2, BRSK1, BRSK2, BSX, BTBD17, BTBD3, BTG4, BTNL9, C11orf87, C12orf56, C14orf39, C17orf107, C1QL1, C1QL2, C1QL3, C1QL4, C1QTNF12, C1QTNF4, C1orf105, C1orf94, C22orf39, C2CD4A, C6orf136, C9orf50, CA10, CA9, CABLES1, CABP7, CACNA1A, CACNA1B, CACNA1C, CACNA1D, CACNA1H, CACNA1I, CACNA2D1, CACNA2D3, CACNA2D4, CACNB1, CACNG3, CACNG8, CADM2, CADM3, CALCB, CALCR, CALHM2, CALML6, CALN1, CALY, CAMK2B, CAMTA1, CAND2, CAPG, CARMIL2, CASR, CBLN1, CBLN2, CBLN4, CBS, CCDC106, CCDC169, CCDC178, CCDC181, CCDC184, CCDC74A, CCDC8, CCDC90B, CCNA1, CCNI2, CD109, CD34, CD38, CD40, CD8A, CDH13, CDH2, CDH4, CDH8, CDK11B, CDK2AP1, CDK5R1, CDO1, CELF4, CELF6, CELSR3, CEMP1, CEP55, CERS4, CFAP100, CFAP184, CFAP46, CFAP61, CFL1, CHAT, CHD5, CHD8, CHFR, CHL1, CHLSN, CHMP4B, CHRM2, CHRNA3, CHRNA4, CHRNE, CHST1, CHST10, CHST11, CHST2, CHST8, CHTF8, CIDEA, CIMIP1, CIRBP, CLDN10, CLDN4, CLDN5, CLDN6, CLEC14A, CLEC4G, CLIC1, CLIC4, CLIC6, CLIP4, CLK1, CLN3, CLSTN2, CLVS2, CLXN, CMTM1, CMTM2, CNGA3, CNIH3, CNMD, CNNM1, CNPY1, CNR1, CNRIP1, CNTN1, CNTN4, CNTNAP2, CNTNAP5, COL11A2, COL12A1, COL14A1, COL18A1, COL1A1, COL20A1, COL23A1, COL24A1, COL25A1, COL26A1, COL2A1, COL4A1, COL4A2, COL5A1, COL6A5, COL9A1, COLEC12, COPS5, COX19, CPEB1, CPLX1, CPNE5, CPSF1, CPT1C, CPXM1, CPXM2, CR1, CR1L, CR2, CREB5, CRHBP, CRHR1, CRHR2, CRISPLD1, CRLF1, CRMP1, CRNKL1, CRTAC1, CSMD1, CSMD2, CSMD3, CSNK2B, CSPP1, CSRP1, CTBP1, CTNNA2, CTNND2, CTPS1, CUTA, CUX2, CXCL1, CXCL2, CYGB, CYP1B1, CYP26A1, CYP26C1, CYP2S1, CYP7B1, CYS1, CYTH2, DAAM2, DAB1, DAB2IP, DAPK3, DAXX, DBNDD2, DBX1, DBX2, DCAF4L2, DCC, DCHS2, DCLK1, DDAH2, DENND2D, DES, DEXI, DGKG, DGKI, DGKZ, DISC1, DISP3, DKK2, DKK3, DLK1, DLL3, DLX5, DLX6, DMGDH, DMRT1, DMRT3, DMRTA1, DMRTA2, DNAH11, DNAJC6, DNM3, DOCK1, DOK1, DOK5, DOK6, DPP10, DPP6, DPY19L2, DPYS, DPYSL4, DPYSL5, DRD4, DRD5, DSCAM, DTX1, DUSP5, DUSP6, DYDC1, DYDC2, DYNC1I1, DYNLT5, DYSF, EBF1, EBF2, EBF3, EBF4, ECEL1, ECRG4, EDARADD, EDIL3, EDNRA, EDNRB, EFCC1, EFEMP1, EFHD1, EFS, EGFLAM, EGFR, EGLN2, EGR3, EGR4, EHD3, EID3, EIF4E1B, EIF4EBP2, ELAVL4, ELFN1, ELMO1, ELOVL2, ELOVL4, EMB, EMILIN3, EML1, EMX1, EMX2, EN1, EN2, ENC1, EOMES, EPB41L3, EPHA10, EPHA4, EPHA5, EPHA6, EPHB1, EPHB3, EPHB4, EPHB6, EPHX3, EPO, EPS8L1, ERBB4, ESR1, ESRRA, ESRRG, ETS1, EVC, EVC2, EVX1, EXOC3L2, EYA4, F11R, F7, FABP5, FADS2, FAM110A, FAM110B, FAM131B, FAM135B, FAM162B, FAM163A, FAM181B, FAM184B, FAM20C, FAM43B, FANK1, FARSA, FAT1, FAT4, FBLIM1, FBLL1, FBLN2, FBN1, FBN2, FBRSL1, FBXL7, FBXL8, FBXO39, FBXW9, FERMT3, FEZF2, FGF12, FGF14, FGF3, FGF4, FGF5, FGF8, FHL2, FIGLA, FIGN, FKBP7, FLI1, FLOT1, FLRT2, FLT4, FNDC1, FOXB1, FOXB2, FOXC2, FOXD4L1, FOXE1, FOXF1, FOXF2, FOXG1, FOXI2, FOXI3, FOXL1, FOXL2NB, FREM2, FREM3, FRMD4A, FSCN1, FSTL1, FUS, FUT9, FXYD6, FZD1, FZD10, FZD2, FZD8, GABBR1, GABBR2, GABRA5, GABRB3, GABRG3, GAD1, GAD2, GAL3ST3, GALNT13, GALNT14, GALNT17, GALNT2, GALNT9, GALNTL6, GALR1, GALR2, GAMT, GAREM2, GAS1, GAS7, GATA2, GATA3, GATA4, GATA5, GBGT1, GCM2, GCOM1, GDF1, GDF6, GDF7, GDNF, GFAP, GFI1, GFRA1, GFRA2, GGN, GHSR, GIPR, GJA3, GJD2, GLB1L3, GLDC, GLI3, GLRB, GLT1D1, GML, GMPPA, GNA12, GNAL, GNAO1, GNAS, GNAZ, GNB2, GNRH2, GPANK1, GPC2, GPC6, GPER1, GPM6A, GPNMB, GPR139, GPR158, GPR25, GPR26, GPR4, GPR75, GPR83, GPR88, GPRC5B, GPRC5C, GPSM3, GPT2, GREB1, GREB1L, GRIA2, GRIA4, GRID1, GRID2, GRID2IP, GRIK1, GRIK2, GRIK3, GRIN2A, GRIN2C, GRIN2D, GRIN3B, GRK3, GRM1, GRM2, GRM5, GRM6, GRM7, GRP, GRWD1, GSC, GSC2, GSDME, GSG1L, GSTM1, GSTM2, GSTM4, GSTP1, GSX1, GSX2, GUCY1A1, GUCY1B1, GUCY2D, GYPC, H2BC18, H3C13, H4C16, HAND2, HAPLN4, HAS1, HAS2, HBM, HCK, HCN1, HCN2, HCN4, HCRTR2, HEBP1, HECW1, HELT, HENMT1, HFE, HHIP, HHIPL1, HIC1, HK2, HLA-C, HLA-DOA, HLA-DQB2, HLA-E, HLA-F, HLA-G, HLTF, HLX, HMGCLL1, HMX2, HOXA2, HOXA3, HOXA4, HOXA5, HOXA6, HOXC10, HOXC13, HOXC9, HOXD10, HOXD12, HPGD, HPSE2, HRH2, HRH3, HS3ST2, HS3ST3A1, HS3ST3B1, HS3ST4, HS6ST1, HSD17B8, HSF4, HSPA2, HTR1A, HTR1E, HTR7, ICAM4, IFT140, IGF2, IGFBP3, IGLON5, IGSF21, IGSF9B, IHH, IKZF1, IL17REL, INA, INAVA, INHBA, INHBB, INPP1, INPP5D, INS-IGF2, INSC, INSRR, INSYN2A, IPO7, IQCN, IQSEC1, IRF4, IRS2, IRX1, IRX2, IRX3, IRX4, IRX5, IRX6, ISL1, ISLR2, ITGA2B, ITGA4, ITGA8, ITGAM, ITGB1, ITGB4, ITM2C, ITPKB, IZUMO1, JAKMIP1, JAKMIP3, JAM2, JAM3, JHY, JPH3, JPH4, JSRP1, KAZALD1, KCNA1, KCNA3, KCNA4, KCNA5, KCNA6, KCNAB1, KCNB2, KCND2, KCNH5, KCNIP1, KCNIP4, KCNJ12, KCNJ3, KCNK10, KCNK12, KCNK16, KCNK17, KCNK9, KCNQ2, KCNQ4, KCNQ5, KCNS3, KCNT2, KCP, KCTD1, KCTD8, KDM2B, KHDRBS2, KIAA1217, KIAA1671, KIF19, KLF6, KLHDC7B, KLHDC8A, KLHL40, KLK8, KLK9, KMT5B, KPRP, KRABD3, KRABD5, KRT7, KY, LAMA1, LAMP1, LAYN, LBH, LBX1, LBX2, LCN10, LDB1, LDLRAD2, LEFTY1, LEPR, LHCGR, LHFPL3, LHX1, LHX2, LHX3, LHX4, LHX5, LHX6, LHX8, LHX9, LIFR, LIMD2, LIME1, LINGO3, LMO1, LMO2, LMX1A, LMX1B, LOC728392, LOC728743, LONRF2, LOXL2, LOXL3, LPXN, LRAT, LRATD2, LRFN1, LRFN5, LRMDA, LRP1B, LRRC3B, LRRC4, LRRC45, LRRC4B, LRRC61, LRRFIP1, LRRN4, LRRTM1, LTBP2, LTBP4, LUZP2, LVRN, LY6G5C, LY6H, LY6K, LYPD1, MAB21L1, MACROD1, MACROH2A1, MAEL, MAFA, MAFB, MAGI2, MAL, MAL2, MAP3K6, MAPT, MATK, MBP, MC3R, MCF2L2, MCHR2, MCM7, MCPH1, MCRIP1, MDFI, MDGA2, MED12L, MEF2D, MEGF10, MEGF11, MEGF8, MEI1, MEIOC, MEPCE, MEST, METTL24, MEX3B, MFN2, MGARP, MGAT5B, MIA2, MIB2, MICALL2, MICU3, MINAR1, MINDY1, MKS1, MKX, MLNR, MMD2, MME, MMEL1, MMP16, MMP23B, MMP9, MN1, MNX1, MORN1, MOS, MOXD1, MPPED1, MPPED2, MRC2, MRGPRG, MROH6, MRPL15, MSC, MSH5, MST1, MSX1, MT2A, MTMR7, MTNR1B, MUC6, MYBPC3, MYF6, MYG1, MYO3A, MYO9A, MYOD1, NALCN, NALF1, NARF, NAT16, NAV1, NBEA, NCAM1, NCAM2, NCAN, NCOA4, NDRG2, NDRG4, NECAB1, NEDD4L, NEFL, NEFM, NELL1, NETO1, NEUROD2, NEUROG1, NEUROG3, NFATC1, NFKBIA, NFRKB, NGB, NGF, NGFR, NHLRC4, NHSL3, NID2, NINL, NIPAL4, NKAIN4, NKPD1, NKX1-2, NKX2-1, NKX2-2, NKX2-3, NKX2-4, NKX2-5, NKX2-6, NKX2-8, NKX3-2, NKX6-1, NKX6-2, NLGN1, NLRP6, NMBR, NMNAT2, NOLC1, NOS1, NOTCH1, NOTCH4, NOVA1, NOX4, NPAS4, NPBWR1, NPPC, NPR3, NPTX2, NPY, NPY2R, NR2E1, NR2F1, NR2F2, NR5A1, NR5A2, NRCAM, NRG1, NRG2, NRG3, NRIP3, NRM, NRN1, NRP2, NRXN1, NSG1, NT5C, NTM, NTN1, NTNG2, NTRK1, NTRK3, NTSR1, NUP58, NXPH1, NXPH2, OBSCN, OCA2, ODC1, OLFM2, OLIG1, OLIG2, OLIG3, ONECUT1, ONECUT2, OPCML, OPLAH, OPRK1, OPRM1, OR2B11, OR2C3, OR4D1, OSBPL5, OSMR, OSR1, OSR2, OTOP3, OTP, OTX1, OTX2, P2RX2, P4HTM, PAK5, PAPLN, PAQR7, PAQR9, PARD6B, PARP10, PAX1, PAX3, PAX5, PAX6, PAX7, PAX9, PCDH10, PCDH17, PCDH7, PCDH8, PCDHA1, PCDHA10, PCDHA11, PCDHA12, PCDHA13, PCDHA2, PCDHA3, PCDHA4, PCDHA5, PCDHA6, PCDHA7, PCDHA8, PCDHA9, PCDHAC1, PCDHB15, PCDHGA1, PCDHGA10, PCDHGA11, PCDHGA12, PCDHGA2, PCDHGA3, PCDHGA4, PCDHGA5, PCDHGA6, PCDHGA7, PCDHGA8, PCDHGA9, PCDHGB1, PCDHGB2, PCDHGB3, PCDHGB4, PCDHGB5, PCDHGB6, PCDHGB7, PCDHGC3, PCDHGC4, PCSK2, PDCD1, PDE1C, PDE4B, PDE4C, PDE4D, PDE6B, PDE8B, PDGFA, PDGFB, PDGFD, PDGFRA, PDK1, PDK2, PDPN, PDX1, PDZD2, PDZRN3, PDZRN4, PEG10, PEG3, PENK, PEX5L, PFDN5, PGAM2, PGAP6, PGLYRP1, PGLYRP2, PHACTR3, PHF1, PHF21B, PHLDB1, PHOX2A, PHOX2B, PHPT1, PHYHIPL, PIF1, PIGC, PIK3CD, PIK3R5, PIP5K1A, PITX1, PITX2, PITX3, PKD1, PKD2L1, PKIA, PKLR, PKN1, PKNOX2, PKP3, PLCH2, PLD5, PLEC, PLEKHA3, PLEKHN1, PLPP4, PLPPR4, PLPPR5, PLVAP, PLXNA4, PLXNB2, PNMA2, PNMA8A, PNMA8B, PNPLA5, PODN, PODXL2, POLD3, POLRMT, POM121L12, POM121L2, POMC, POPDC1, POU3F1, POU3F2, POU3F3, POU4F1, POU4F2, POU4F3, PPFIA4, PPP1R10, PPP1R14A, PPP1R16B, PPP1R18, PPP1R27, PPP1R3C, PPP2R2B, PPP2R2C, PPP2R5C, PPT2, PRDM12, PRDM13, PRDM14, PRDM16, PRDM6, PRDM8, PREX1, PREX2, PRIMA1, PRKAR1B, PRKCB, PRKN, PRLHR, PRMT8, PROCA1, PROKR1, PROKR2, PRPF8, PRRC2A, PRRT1, PRRT4, PRTG, PRUNE1, PSD, PTF1A, PTGER1, PTGER3, PTGFR, PTGIS, PTGR3, PTH2R, PTPN5, PTPRM, PTPRN2, PTPRO, PTPRT, PTX3, PXDN, PYCARD, PYDC1, PYGO1, QRFPR, QTGAL, RAB11FIP4, RAB23, RAB34, RAB6B, RAC3, RADIL, RALBP1, RALYL, RAMP3, RAP1A, RARRES2, RASA3, RASAL3, RASGEF1C, RASGRF1, RASSF2, RAX, RBFOX1, RBFOX3, RBKS, RBL2, RBM24, RBM38, REC114, RELN, RERG, RFFL, RFX4, RFX8, RGL3, RGMA, RGS20, RGS7BP, RHBDF1, RHOT2, RIC3, RILP, RIMBP2, RIMS1, RIMS2, RIMS4, RIPPLY2, RIPPLY3, RNF122, RNF123, RNF144A, RNF150, RNF175, RNF207, RNF220, RNF32, RNH1, ROBO1, RORA, RPL13, RPL3, RPL39L, RPRM, RPTOR, RSPH14, RSPO1, RSPO2, RSPO3, RSPO4, RTKN, RUMY1, RUMY2, RUMY4, RUNX3, RXFP3, RXRB, RYR1, RYR2, RYR3, S1PR1, S1PR5, SACK1B, SACK1C, SACK1H, SALL1, SALL3, SARM1, SATB2, SAXO2, SCARF2, SCGB3A1, SCN5A, SCOC, SCRN2, SCRT2, SCTR, SCUBE1, SDC2, SDK1, SEC14L1, SEC14L5, SELENOV, SEMA5B, SEMA6B, SENP8, SEPTIN10, SEPTIN9, SERTM1, SFMBT2, SFN, SFRP1, SFRP2, SFRP5, SFT2D3, SGCE, SGCZ, SH2B2, SH2D2A, SH3GL3, SHANK1, SHANK3, SHE, SHH, SHISA2, SHISA7, SHISA9, SHISAL2A, SHISAL2B, SHOX2, SIGIRR, SIM1, SIM2, SIRAL2, SIX3, SIX6, SKI, SKOR1, SLC12A5, SLC12A7, SLC12A9, SLC13A3, SLC13A5, SLC16A1, SLC16A12, SLC16A6, SLC16A8, SLC18A3, SLC1A7, SLC24A4, SLC25A21, SLC25A3, SLC26A4, SLC29A4, SLC2A4RG, SLC30A10, SLC32A1, SLC35B3, SLC35C1, SLC35D3, SLC35F1, SLC35F3, SLC40A1, SLC4A11, SLC67A1, SLC6A1, SLC6A11, SLC6A15, SLC6A17, SLC6A2, SLC6A3, SLC6A5, SLC6A7, SLC7A14, SLC7A5, SLC8A1, SLC8A3, SLC9B2, SLCO4C1, SLFN11, SLFN12L, SLFNL1, SLIT2, SLIT3, SLITRK1, SLITRK5, SMAD6, SMAD7, SMIM43, SNAP91, SNCB, SND1, SNTG1, SNTG2, SNX32, SNX8, SOCS3, SOCS5, SORBS3, SORCS1, SORCS2, SORCS3, SOST, SOWAHC, SOX1, SOX11, SOX14, SOX17, SOX18, SOX2, SOX21, SOX5, SOX7, SOX8, SP8, SPAG6, SPART, SPEG, SPI1, SPOCK1, SPOCK2, SPOCK3, SPON2, SPRED3, SPSB4, SPTBN4, SPX, SQLE, SQSTM1, SRD5A2, SRP68, SSBP3, SSBP4, SSH3, SSTR4, ST6GALNAC5, ST8SIA1, ST8SIA2, ST8SIA4, ST8SIA5, STAC2, STAG3, STARD3, STEAP2, STK24, STK32B, STK38L, STOM, STOX2, SUB1, SUN1, SUPT16H, SUSD5, SYCN, SYCP2L, SYN2, SYN3, SYNDIG1, SYNDIG1L, SYNE1, SYNGR3, SYT10, SYT14, SYT15, SYT2, SYT3, SYT6, SYT7, SYT9, TADA2B, TAFA1, TAFA2, TAFA4, TAFA5, TAL1, TAMALIN, TAPBP, TBCA, TBCD, TBR1, TBX1, TBX15, TBX18, TBX20, TBX21, TBX5, TBXT, TCAP, TCERG1L, TCF15, TCF21, TCF7, TCL1A, TDRD10, TDRP, TECTA, TEKTL1, TENM4, TET1, TFAP2A, TFAP2B, TFAP2C, TFAP2D, TFAP2E, TFPI2, TGFB1I1, TGIF1, THBD, THBS4, THTPA, THY1, TIAM1, TIAM2, TIMP2, TIPE3, TLL1, TLX1, TLX2, TLX3, TM6SF1, TMC2, TMEFF2, TMEM108, TMEM121, TMEM130, TMEM131, TMEM132C, TMEM132D, TMEM132E, TMEM145, TMEM163, TMEM196, TMEM204, TMEM233, TMEM240, TMEM25, TMEM259, TMEM51, TMEM74, TMTC1, TNFAIP8, TNFRSF8, TNFSF11, TNRC18, TNXB, TOMM20L, TOR4A, TOX2, TP73, TRAF6, TRAPPC9, TRH, TRHDE, TRIM3, TRIM54, TRIM67, TRIM71, TRIM72, TRIM9, TRIP6, TRMU, TRPA1, TRPC4, TRPC4AP, TRPC6, TRPM2, TRPS1, TSC2, TSHZ3, TSLP, TSNARE1, TSPAN11, TSPYL5, TSTD1, TTLL1, TTYH1, TUB, TUBA8, TUBB, TUFT1, TUSC3, TWIST1, TWIST2, TXNRD1, UBE2L6, UBE2QL1, UCN, ULBP1, ULK1, UNC5C, UNC5D, UNC80, UNCX, USH1C, USP44, UTF1, UTP4, VARS2, VAT1L, VAV3, VAX1, VAX2, VCAN, VEGFC, VEPH1, VIPR2, VPS35L, VPS37B, VSTM2A, VSTM2B, VSTM4, VSX1, VSX2, VTN, VWA2, VWC2, WDR1, WDR17, WDR59, WDR6, WDR86, WDR90, WFDC1, WIF1, WIPI2, WNT16, WNT2, WNT3, WNT6, WNT7B, WNT9B, WRAP73, WSB1, WT1, WTIP, WWTR1, YBX2, YPEL3, YPEL4, YWHAH, ZBTB12, ZBTB16, ZBTB22, ZC3H4, ZCCHC14, ZEB2, ZFHX4, ZFP41, ZFP64, ZFP82, ZFP91, ZFR2, ZFYVE21, ZIC1, ZIC4, ZIC5, ZIK1, ZIM2, ZKSCAN7, ZMAT4, ZMYND11, ZNF132, ZNF135, ZNF148, ZNF177, ZNF208, ZNF219, ZNF229, ZNF232, ZNF256, ZNF280B, ZNF304, ZNF331, ZNF334, ZNF354A, ZNF365, ZNF382, ZNF385B, ZNF415, ZNF418, ZNF43, ZNF454, ZNF467, ZNF469, ZNF471, ZNF492, ZNF512B, ZNF518A, ZNF518B, ZNF521, ZNF528, ZNF529, ZNF536, ZNF540, ZNF549, ZNF568, ZNF569, ZNF570, ZNF578, ZNF582, ZNF610, ZNF625, ZNF629, ZNF648, ZNF660, ZNF667, ZNF671, ZNF692, ZNF710, ZNF718, ZNF75A, ZNF761, ZNF793, ZNF804A, ZNF804B, ZNF813, ZNF829, ZNF831, ZNF880, ZNRF3, ZSCAN1, ZSCAN18, ZSWIM2, ZYG11A
Column: oncotarget-08-12820-s002.xlsx-N1xCRC-Gene
Caption: on 1902 genes largely overlapping with the previous findings by Naumov et al. (See **Supplementay File S1**)

Paper: PMC5355058 (part 3 of 3)
